Gene lists read by software from the paper's tables and supplementary files (Rummagene). Names were converted to human gene symbols, whatever the organism studied; row order is not kept.

Genes (1033): RPL24 LAMA3 COPZ1 DRG1 SPAG5 MFSD1 TMC7 TMEM38B SMG5 ANAPC7 SLC39A10 ARPC1B CENPM VNN2 CDC73 DEF6 CENPO RBP5 PPP1CA HFE GIT1 NEK7 TLE3 CSNK1G3 SLC25A13 BID NCOA1 RELB PHLDA2 FAIM METRNL SLC22A15 FLOT1 TIMM23B HKDC1 FAU CCNA2 TOP6BL TRNP1 NIPSNAP3A TBC1D8B ETFDH LGALS2 SLC12A9 HSPA4 SNRPD1 CENPA TJP3 RUSF1 DEPDC1B CHMP2A NT5C2 STAG1 TCF3 CCDC97 SOX9 AP4M1 GLS HGD TRAF5 MPHOSPH9 G3BP2 GFOD1 PLEKHG2 RPL38 POM121 ZC3HAV1 CLSTN1 BLVRB ABCE1 DIS3 NKIRAS1 ARPP19 KRT23 MAPRE1 A2M STXBP5 C9orf72 DDI2 FHL3 TRIM35 CDCA4 CIDEB YWHAZ PLEKHA3 ETV5 LGALS9 SUOX RPL17 NDUFS6 KLHDC1 EXT1 CASP8AP2 EEF1E1 ZCCHC2 FXYD5 CDC42EP1 TTLL4 FAS SMARCA4 CLIC1 CUL4A NTAQ1 BLTP3B AFF3 ATM LAPTM4B USP24 TRIM2 AURKB UGT1A3 PYCR2 TCOF1 CSNK1A1 PCSK7 NPAS2 HJURP CDKN2D ARPC5L ACADSB FUT4 PCYOX1 STK39 BFSP2 DMD GOLGA4 EPS15L1 ITGB5 ACAD11 RAB5A PNPO IGF2BP2 NFKB2 SP2 PHF5A RPL37A CDC25B RC3H2 GSTZ1 GPHN ZNF654 TNFRSF21 ARHGEF2 VWF TOP2A GBGT1 TGFBR2 RPS15 ATRX ZNF318 LIPA PHACTR2 DDHD2 PDCD6IP USP37 EIF2S2 HAGH RAP1GAP TECPR1 RAP1B BICC1 DERA KLHDC9 PGAM1 SEC24C ILF2 AQR MFSD6 CPXM1 PACS2 COMMD8 LIMK1 KLF3 CEP72 C5orf24 MFHAS1 ARMC7 RGS19 SCYL2 TMOD3 CREBL2 CCDC25 CUL2 THOC5 EZR TUBA1A SMAGP SLAMF1 AKR1B15 ARL2BP PARP11 PAK1 PSTPIP1 FOXO1 SPHK1 CTLA4 PARP9 ALDH18A1 CUL3 COX6B1 SAE1 GRK6 CLGN KLF12 BHMT2 FBLIM1 SETD1B TGIF2 PLEKHO1 SMARCA2 WDR47 TPMT DLGAP5 SNAP23 SLC39A8 CMTM3 STT3B BZW1 MYO1B PIBF1 CNTROB CCDC127 RNF125 SEL1L3 YTHDF3 EEA1 PLXNA3 TREM2 HSD17B4 NDC80 TYMP EEF1G TMSB4X NRBF2 NECAP1 CYB561D1 DNAJC14 TIAM2 ASNS CSTB TBC1D2 IER5 CDCA8 RFFL STAM2 SLMAP QSOX1 MRO DENND2D TAGLN2 PLXNA1 PIK3C2A PTOV1 SNX2 PHF8 TMEM51 UBE2K HIGD2A OIT3 CDCA5 NEK3 BIRC5 TNIK APOC4 F8 BMAL2 VDAC1 S100A4 GDE1 BCKDHB SLC7A1 DTX2 ANXA2 PANX1 TRAIP RNF6 ABHD14B BMPR2 UBE2L3 RAB7B VPS4B MARCKSL1 RORA BAZ1B FHOD1 UBL4A KLHL2 POLR1F PLK1 VASP SNX13 TGOLN2 ANXA5 CDC40 ESF1 DCXR CD5 ALDOA NUP153 ATF4 CCDC134 SAMD9 A1CF TMEM164 CD37 HDAC1 TCEAL1 RAD54L2 ZNF335 RNF111 TOP1 PIKFYVE LIMS1 PDLIM7 MED10 MED22 PTCD3 METTL9 SMOX SLC31A1 UVRAG PA2G4 CHD3 RAP1GDS1 GCDH SCRIB NUF2 ST6GALNAC4 ACSL1 EAF1 RNF24 OLFML2A UBE2Q2 TK2 TBC1D14 NOL7 HOXD1 ITM2C PANK3 JAK3 CAPG PIK3R1 EPC2 SLC39A1 SLC6A13 SF3B4 BACH1 NPAT DAAM1 OTX1 CD3D TINAG MIER1 AURKA NDRG3 SMARCB1 VRK2 ARHGEF3 LGR5 SYNGR3 RINL SH3BP4 SLC1A5 CLDN14 CASP4 SEPSECS VIL1 TRPC1 SENP3 TNFAIP3 SUCLA2 NT5DC1 SFXN1 FRS2 PPARA TAX1BP3 PPIA PLCB1 SMC6 ACADM OAS3 VPS37C SKA1 IER5L AOX1 DTNBP1 PSMC4 RPS9 SETX CHAF1B SLC35E4 TGFBR3 RCE1 KIF2C LRRC1 PDK2 SFI1 AQP11 AKAP11 EIF4G1 HDAC7 TOMM40L LYPD1 PSMC2 NUS1 MPDZ CD276 PLEKHA4 MED15 THUMPD2 GGT1 ARPC3 NRIP2 TBC1D10C SMC1A CCL20 TEC BCAP29 RFK TRIM28 STAG2 DMRTA1 TTK IL2RG CHMP4B COG5 GLYAT UBE2T PLCB3 CFL2 TTC36 KCTD17 CAPN10 CD151 NCAPG P2RX4 ENAH NAP1L1 STT3A IDH3A CCNT1 MOGAT2 PARP4 LMNB2 CD63 G6PD ROMO1 VOPP1 ZNF680 USP10 GOLM2 TMEM192 RPS19 ARFGEF2 PAN2 DNAJB11 TOR2A HTR2B FKBP10 SNAI3 CDC20 SGSM3 TAOK3 CUL5 ABCC10 PDE4A EMILIN2 CFL1 CDK7 CEP55 ZNF655 STAT4 BSG PHF19 CKAP4 MTPN GANAB ZIC2 KBTBD4 TMEM201 IER3 PAPLN SUB1 CD7 TMEM184B AACS PPA1 EXOC5 HNRNPH2 NOMO2 DCUN1D5 M6PR TMEM47 CHST10 CCDC137 RCAN3 DPP4 NCOA2 BNIP2 ROCK1 FAM53B CCNB1 TMF1 ACP5 GLRX3 MAPK13 ASNSD1 EPB41 NCR3 ASF1B ADM2 NFKB1 STMN1 FHDC1 TEAD2 ARHGEF1 CDC14B HIC2 SFT2D1 NEK2 NCBP2 PSD3 TBK1 NOSIP DNAJC18 ENPP1 THAP10 ACBD4 ZMAT1 SASH1 MPZL1 SLC25A43 STARD10 IPPK PRMT2IP SLC37A1 CSTF2T SLC75A1 PARP3 DIABLO C8orf33 CTSC CCDC117 ARHGEF5 SULT1C2 ABCA1 AMACR CCDC80 SLC2A6 GATM PRKCD CNIH4 ELF3 L2HGDH FGFR2 MFN1 MERTK GRAMD1A DUSP12 ARK2N DHTKD1 ATP6V1A DHRS4L2 GOPC BCKDHA LGALS3 HMGN1 TRAPPC4 ZDHHC24 TRIM31 TNFRSF10A RPL18 GADD45G NCK1 C1S LPGAT1 RP2 RASA1 TSPAN17 TPD52L2 PDCD1 SLC25A37 FAM110A UBQLN1 ATP13A2 UCK2 PATL1 RABIF LRCH1 IL15RA TRUB1 VPS37A SNRPA1 MAL2 WRN STBD1 FZD2 RTKN GTF2A1 C1QBP SLC5A6 NUP43 SNX6 MRPL18 COBLL1 IFNGR2 ACSL5 ADAM17 RIPK2 ZBTB33 PXK CA12 TMEM102 PGBD1 FAAH BATF USP9X ARHGAP12 SRPK2 MSI2 MACROD1 C8orf76 SNRPB YME1L1 LILRA1 RBBP9 TPR MCRS1 IMPDH1 DHRS7 AK3 ARID3A TMEM44 LARP4 ATE1 TRIM6 FAM24B CDC25A CPT2 PLD1 TLR4 SSH3 UGT1A6 USP46 PEX11A MYLK CDCA3 CORO1B ALAS1 ATIC IKBKE KRCC1 CDS1 USO1 THNSL1 ZYX MMP11 GOLM1 PIF1 SORL1 SHKBP1 ALG3 EGLN3 NSUN3 GPR160 WDR62 ABCB11 SALL2 ABCG2 UBD NEK4 ARPC2 SH3BGRL3 BLTP2 AKR7A3 NUDT6 SNRPG PBRM1 UBQLN2 UTP20 WDR36 RAB33A NUP160 TMTC3 KLHDC10 RAB3GAP1 STX6 ZNF92 ZBTB1 GNAQ NACC1 TXNDC5 SH2D2A MCM4 AVL9 MIDN PYGB FANCG ZSCAN5A BLM DNAJC5 REEP3 HAPLN3 PEG10 TTC13 ANKIB1 CTDSPL CD24 KAT2B SCAPER ELOVL7 NEK9 GPC3 ATXN7L1 CNOT3 TMEM171 DAZAP1 ANXA11 TC2N NCF4 DAAM2 TMBIM6 ADSL RRBP1 PSRC1 OSBPL10 TMEM216 BTG1 RDX ANKRD40 UBA3 ZFP82 RPP30 METTL5 NT5DC2 HOMER1 XRN2 MAN1A1 SLAMF8 GCLC SAMD8 CDC6 FAM114A1 RFC4 ZDHHC13 IREB2 SLC11A2 PINK1 GPR146 THSD1 EIF3K ADI1 CD3E HAAO IQGAP2 UGT1A4 BCR LPCAT1 GPRIN1 KATNA1 ING3 SMARCC2 GPR68 FAM169A TBC1D22A LIMK2 PDCL3 RCHY1 MFAP3 SERPINH1 PACS1 BAIAP2L1 MARCKS ATP11C CDKN3 SOCS1 SOD3 FKBP15 SAAL1 CCNK GLTP E2F2 ABHD6 CYBA RGS10 MOSPD2 STARD13 KTN1 MAPKAPK2 SPC25 PRKAR2A PROC PRR11 UBE2V1 CRTC1 MTMR12 BRSK1 LZTFL1 TMEM209 BRMS1L SEC14L2 ZCCHC4 SLC25A40 ATP6V1B2 PUS1 TTPA DYNC1I1 TWF1 MICALL1 ARMC5 PDE12 ACTG1 MPV17 RAVER2 RCC2 CERCAM HINT2 XRCC6 RPLP2 SLC27A5 TRIP13 MAPDA ZIC5 DYNLT1 GIGYF2 TPM4 RNF128 BTAF1 LZTS2 IGSF1 KBTBD8 ATG4B WSCD1 CLIP1 CRBN ZNF239 CD52 LASP1 CSNK1E TLR5 ANKRD13A TACC3 NFKBIE AADAC B3GALT4 ZYG11B FAM114A2 MTHFD1L TIGD1 UNC119 CPE NHLRC3 BEND3 TUBA4A WDR37 LPCAT3 KDELR3 HSDL2 HIBADH CTSO SIRPG TMED9 MICAL1 TAT INSIG2 TYRO3 VPS72 TGFB1 RRN3 TAPT1 UBR1 SLC12A8 SERPINE2 TRIM71 DPP3 GLUL NMT2 SH3BP1 SYNGR2 TPP1 MYB ARF1 ACSS1 GAS2 SMG6 MIER3 LAT2 FLOT2 CARD10 OAF HOMER3 CLDN23 RANGAP1 DOCK7 NOP56 TTC33 IRS1 RALBP1 ZKSCAN1 UBE2C HMGA1 ANKRD13D RSF1 ODC1 KCNMB3 KIFC1 FUBP3 SIRAL2 HSP90B1 ACSL4 BNIP3L FUNDC1 BSDC1 DLGAP4 SH3BGRL2 GPD1L MAOA RPS16 SH2D4A ENTPD6 SLC44A3 ECHDC2 SPRING1 DYNLL1 ATP1A1 VGLL4 FCHO1 RNF13 CCDC88B RUSC1 AZI2 IL4I1 NGLY1 RBM41 CTHRC1 SOX12 SLC16A1 KPNA3 CTSK DLG5 LGI2 CD163 CXCL16 CXCR3 LIPG CD2 NHSL3 EXO1 PEX11G MEF2A TRABD AP1G2 TSPAN3 PRELID1 PHC2 UBE2I MSC LONP2 PNMA1 ARRB2 SNURF BAK1 CMTM7 ENPEP CCNF COXFA4L2 CRYZ LTB PHF6 EIF3D TRIM47 ARHGAP22 MGAT2 SLC10A3 BCL7C SOX4 FAM8A1 ARL13B FBXO3 MBOAT7 TRPM2 ANKRD24 ZNF618 CCNB2 PRKD3 PSMA4 RASSF3 SOBP TPX2 SOD1 PHLPP1 FKBP1A BECN1 OTUD4 SLC31A2 PCSK9 XPC YAP1 USP34 RHOG RBM3 ASB6 CENPF YPEL4 MMD DHRS1 IL27RA SAMD10 DDX6 TNRC6A BAZ2A GBP2 STIP1 EIF4H PHF20L1 FBXO10 STK11IP BLVRA MMP9 ADA MRPS12 PROX1 CHMP4C PDIA3 PTGFRN SLC61A1 CHN2 PDCD6 TMC6 SEC61A1 RAB43 DENND4A ACSS3
Column: aging-13-203721-s004.xls-Sheet1-Supplementary_Table_4_The_1039_differential_genes_obtained_in_three_subtypes_of_LIHC_cases
Caption: whole, 1039 differential genes were obtained in three subtypes of LIHC (Figure 3A and **Supplementary Table 4**)

Paper: PMC8660622
